Paper: PMC10201339
Source: Rummagene, which extracts columns of genes from supplementary tables. Genes are given as human symbols even where the study used another organism, and not in the table's order.

Column: RA-013-D3RA02474A.nxml--Sample
Caption: The atomic percentage of C 1s, O 1s, and Ce 3d are shown in **Table 2**  Atomic percentage (%) of C 1s, O 1s, and Ce 3d of selected CN, CC, and CA NPsC 1sCN1CN6CC1CC6CA1CA6
Genes (7): CA1 CA2 CA4 CA6 CNDP2 NDUFA9 RB1CC1
